Source: Rummagene, which extracts columns of genes from supplementary tables. Genes are given as human symbols even where the study used another organism, and not in the table's order.

Genes (77): ACSL3, AIFM2, AKR1C1, AKR1C2, AKR1C3, ATF4, BMAL1, BRD4, CA9, CAV1, CBS, CD44, CDKN1A, CHAC1, CHMP5, CHMP6, CISD1, CISD2, DAZAP1, ENPP2, FADS2, FANCD2, FH, FTH1, FTL, FTMT, GCH1, GCLC, GPX4, GYS1, HCAR1, HELLS, HIF1A, HMOX1, HSF1, HSPA5, HSPB1, ISCU, JUN, LAMP2, LRPPRC, MT1G, MTOR, MUC1, NDUFA11, NDUFS1, NF2, NFE2L2, NFS1, NQO1, OTUB1, OXSM, PIR, PLIN2, PML, PRDX6, PROM2, PTGS2, RB1, RRM2, SCD, SESN2, SIRT3, SLC16A1, SLC3A2, SLC40A1, SLC7A11, SQSTM1, SRC, STAT3, TF, TFRC, TMBIM4, TP53, TP63, VDAC2, ZFP36
Column: mmc1.docx-0-Ferroptosis_related_genes_n_484

Genes (75): ABHD12, ACOT1, AHCY, ALDH3A2, AR, ARF6, ATF2, BCAT2, BRD2, BRD3, BRDT, CDH1, COPZ1, CP, CREB1, CREB3, DECR1, FGF21, FNDC5, FXN, FZD7, GDF15, GLRX5, IDH2, KDM3B, MTF1, NCKAP1, NCOA3, NEDD4, NEDD4L, NOS2, NR4A1, NR5A2, NT5DC2, NUBPL, NUPR1, P4HB, PANX2, PARK7, PARP1, PARP10, PARP11, PARP12, PARP14, PARP15, PARP16, PARP2, PARP3, PARP4, PARP6, PARP8, PARP9, PDSS2, PIK3CA, PLA2G6, PPARA, PPP1R13L, PRDX1, PRKAA2, RELA, RPN1, RPTOR, SENP1, SIAH2, SLC3A2, SLC7A11, SREBF1, SREBF2, STK11, SUV39H1, TFAM, TFAP2A, TXN, USP35, VDR
Column: mmc1.docx-0-Ferroptosis_related_genes_n_484_1

Genes (56): ABCC5, ADAMTS13, ADIPOQ, AKT1S1, ASAH2, BEX1, CAMKK2, CDC25A, CHMP1A, CISD3, CREB5, DHODH, ECH1, ENO3, ETV4, EZH2, FABP4, FURIN, G6PD, GALNT14, GOT1, GSTM1, IL6, KDM4A, KIF20A, KLHDC3, LCN2, MAPKAP1, MARCHF5, MEF2C, MGST1, MLST8, MPC1, MS4A15, PDK4, PEDS1, PPARD, PROK2, PRR5, PTPN18, RARRES2, RBMS1, RICTOR, SIRT1, SIRT2, SIRT6, SMPD1, SOX2, SRSF9, TERT, TMSB4X, TMSB4Y, TRIB2, TYRO3, USP11, VCP
Column: mmc1.docx-0-Ferroptosis_related_genes_n_484_2

Genes (77): ABCC1, ACO1, ACSF2, ACSL4, ACVR1B, ALOX12, ALOX12B, ALOX15, ALOX15B, ALOX5, ALOXE3, ANO6, ATG13, ATG16L1, ATG3, ATG4D, ATG5, ATG7, ATP5MC3, BAP1, BECN1, BID, CARS1, CDKN2A, CDO1, CS, CYBB, DPP4, DUOX1, DUOX2, EGFR, ELAVL1, EMC2, EPAS1, FLT3, GABARAPL1, GABARAPL2, GLS2, HILPDA, HRAS, IFNG, IREB2, KEAP1, KRAS, LPCAT3, LPIN1, MAP1LC3A, MAPK1, MAPK14, MAPK3, MAPK8, MAPK9, MYB, NCOA4, NOX1, NOX3, NOX4, NOX5, NRAS, PEBP1, PGD, PHKG2, PRKAA1, RPL8, SAT1, SCP2, SLC1A5, SLC38A1, SNX4, SOCS1, TFR2, TGFBR1, ULK1, ULK2, WIPI1, WIPI2, ZEB1
Column: mmc1.docx-0-Ferroptosis_related_genes_n_484_3

Genes (73): ACADSB, AEBP2, AGPAT3, AGPS, AMN, AQP3, AQP5, AQP8, ATF3, ATM, BACH1, BRD7, BRPF1, CD82, CDCA3, CHP1, CTSB, CYB5R1, CYP4F8, DCAF7, DNAJB6, EGLN2, ELOVL5, FADS1, FAR1, FBXW7, GPAT4, GRIA3, GSK3B, HMGB1, IDH1, IL1B, INTS2, LCE2C, LIG3, LONP1, LYRM1, MAP3K11, MFN2, MIOX, MLLT1, MMD, MTCH1, MTDH, NR1D1, NR1D2, OSBPL9, PANX1, PEX10, PEX12, PEX2, PEX3, PEX6, PHF21A, POM121L12, POR, PTEN, SELENOI, SLC11A2, SLC25A28, SLC39A14, SMAD7, SNCA, TAFAZZIN, TBK1, TGFB1, TIMM9, TLR4, TNFAIP3, TSC1, TTPA, USP7, YY1AP1
Column: mmc1.docx-0-Ferroptosis_related_genes_n_484_4

Genes (64): ACSL1, ADAM23, CGAS, CIRBP, CLTRN, COX4I2, CPEB1, CYGB, DDR2, DLD, DPEP1, EGR1, FOXO4, GJA1, GSTZ1, HDDC3, IDO1, IFNA1, IFNA10, IFNA13, IFNA14, IFNA16, IFNA17, IFNA2, IFNA21, IFNA4, IFNA5, IFNA6, IFNA7, IFNA8, KDM5A, KDM5C, KDM6B, KLF2, LGMN, LIFR, MAP3K14, MDM2, MDM4, METTL14, MIB1, MIB2, MICU1, MYCN, NDRG1, PAQR3, PGRMC1, PIEZO1, PPARG, PRKCA, PTPN6, QSOX1, SLC39A7, SMG9, SNX5, STING1, TIMP1, TOR2A, TRIM21, TRIM26, TRIM46, WWTR1, YAP1, YTHDC2
Column: mmc1.docx-0-Ferroptosis_related_genes_n_484_5

Genes (69): ABHD12, ADIPOQ, ALOXE3, AMN, AR, ATF3, BID, CA9, CAV1, CDC25A, CDCA3, CDKN1A, CDKN2A, CDO1, CGAS, CHAC1, CPEB1, CREB5, CYGB, DDR2, EGR1, ENPP2, ETV4, EZH2, FANCD2, FLT3, FZD7, GABARAPL1, GALNT14, HCAR1, HELLS, HILPDA, IL6, JUN, KDM6B, KIF20A, KLF2, LIFR, MEF2C, MIOX, MS4A15, MT1G, MYB, NR4A1, NT5DC2, PANX2, PARP12, PARP14, PDK4, PRKAA2, PTGS2, RRM2, SCD, SLC3A2, SMAD7, SNCA, SREBF1, SUV39H1, TERT, TFAP2A, TFR2, TFRC, TNFAIP3, TOR2A, TP63, TRIM46, WWTR1, ZEB1, ZFP36
Column: mmc2.docx-0-gene

Genes (5): CAV1, MIOX, NT5DC2, SLC3A2, SREBF1
Column: mmc4.docx-0-Id

Paper: PMC11407088
